Gene lists read by software from the paper's tables and supplementary files (Rummagene). Names were converted to human gene symbols, whatever the organism studied; row order is not kept.

Genes (31): ITGB4, MRC1, SEMA4G, EMILIN3, F2, MARVELD2, MMP23B, ZP4, TRPM7, CRTAC1, MMRN1, TRADD, PTPRZ1, TNK2, SUSD2, CPXM1, MATN4, HAPLN2, SEL1L, HTRA3, DLG1, SYT2, MMP24, RXRG, PROC, RBP3, FBXO9, ACE2, SATB2, ATRNL1, PDGFC
Column: JEZ-344-59.nxml-Table_1-DSO_DPs

Genes (6): UEVLD, MYO10, SRPX2, ZNF536, OCRL, BTN1A1
Column: JEZ-344-59.nxml-Table_2-DSO_DPs

Genes (38): SMOC2, HNRNPAB, ZNF536, PATZ1, SRPX2, ZBTB8B, CFTR, ATXN1, HELZ, RIMKLB, ADGRA2, WDSUB1, MGMT, TNK2, BIRC3, IL6ST, UEVLD, ZBTB34, BTN1A1, ERMAP, RAG2, RGS12, MRC1, OCRL, APP, FCGRT, EGR3, HAPLN4, FXR1, EPHA2, OTUD7A, MYO10, PAN2, TBX3, DENND4A, MICAL2, ZNF143, DLG5
Column: JEZ-344-59-s006.xlsx-Supporting_Information_Table3-Supporting_Information_Table_3_The_filter_result_for_the_domain_pairs_found_only_in_the_gene_models_of_all_gnathostomes

Paper: PMC11788884
